Paper: PMC11617374
Source: Rummagene, which extracts columns of genes from supplementary tables. Genes are given as human symbols even where the study used another organism, and not in the table's order.

Column: mmc2.xlsx-Flag_and_BOC_comparison_matrix-Unnamed_1
Genes (124): NUP160, PDCD6IP, LSR, CUX1, EPHA2, PTPN13, PSMD14, TRIP11, TXNDC5, MTOR, SLA, ACOT9, ROR2, GORASP2, ZGRF1, CYFIP1, BLVRA, MDC1, PALD1, PSMC4, SLC30A5, SLK, SLC12A2, EPS15L1, PPFIBP1, AHNAK, PDHB, ECH1, TRIO, HADHB, LONP1, ATP6V1A, NCKAP1, STAM, KIDINS220, TUT7, CYFIP2, FAM135A, BOC, BCL2L2-PABPN1, ANK3, PDXDC1, DBT, SEC24B, DNM1L, WASF1, TTLL12, PFKL, MB21D2, NNT, DSG2, ZFYVE16, PDHA1, DLG1, NPEPPS, CASK, ETFA, SRPRA, GMPS, CLNS1A, MACF1, UTRN, WDR6, EPB41L2, GOLGB1, SNX1, AHNAK2, FERMT2, CPNE8, SLC4A7, ST7, SEC23A, SEC23IP, ERBIN, SULT1A1, PI4KA, MYO6, ABI1, ACBD3, HSPA12A, DST, SEC31A, DOCK4, HK1, HYOU1, SEC23B, RAB11FIP1, PRPSAP2, CRK, MSH6, YKT6, GOPC, GPRIN1, LRBA, ESYT2, SCRIB, ABCE1, ITSN1, CPD, RRM1, NBEA, PIK3R2, CRKL, PDIA4, FAM171A2, PHACTR4, ZC3HAV1, HDLBP, EHBP1, CSK, CD2AP, EPS15, EPB41, ADD3, XRN1, VANGL1, ASNS, VIRMA, WWOX, DCTN1, DLG5, MYH4, CKAP5, ACOT7
